Paper: PMC10002421
Gene lists read by software from the paper's tables and supplementary files (Rummagene). Names were converted to human gene symbols, whatever the organism studied; row order is not kept.

Column: Table_1.xls-orange_module-Table_A_1_Genes_in_orange_module
Caption: 2,041 (orange). The information about the genes in the three modules is listed in **Supplementary Table A1**  Click here for additional data file
Genes (1806): A4GNT, AAR2, AATF, ABCC4, ABCF1, ABHD13, ABHD17C, ABHD8, ABI3, ABL1, ACD, ACIN1, ACOT4, ACOT7, ACP2, ACSM1, ACSM3, ACTR5, ACVR2B, ADAM15, ADCY1, ADGRB2, ADGRL2, ADIPOR1, ADORA2B, ADPRM, ADRA2C, AEBP2, AFG2B, AFTPH, AGAP3, AGBL2, AGBL5, AGTR1, AHR, AIFM2, AKAP5, AKAP7, AKAP8L, AKIRIN2, AKR1C1, AKR1C2, ALAD, ALG6, ALKBH6, ALOX15B, ALPG, ALS2, ALS2CL, ALYREF, AMDHD2, AMFR, AMMECR1L, ANAPC2, ANAPC4, ANGPTL7, ANKFN1, ANKLE2, ANKRD11, ANKRD13B, ANKRD13D, ANKRD17, ANKRD30BL, ANKRD50, ANKRD61, ANP32A, ANP32B, ANTKMT, ANXA2R, AP1M1, AP2A2, AP3D1, AP4M1, APEX2, APH1A, APH1B, APOA2, APOA5, APOL4, AQP11, AQP5, ARAP1, ARF5, ARFGAP2, ARFRP1, ARHGAP11A, ARHGAP11B, ARHGAP23, ARHGAP44, ARHGEF15, ARHGEF2, ARHGEF28, ARID3A, ARL15, ARL5A, ARL6IP1, ARL6IP4, ARL6IP5, ARL8A, ARMCX2, ARMCX4, ARMCX6, ARNT, ARPP21, ARRDC3, ARSD, ASB5, ASCC1, ASCL4, ASMTL, ASPSCR1, ASXL1, ATAD3A, ATCAY, ATF1, ATF2, ATG7, ATP4B, ATP6AP1, ATP6V0E2, ATP9A, AUNIP, AXIN1, B3GALT6, B3GNT7, B4GALNT3, B4GALT7, B9D1, BAALC, BAG4, BAG5, BAK1, BASP1, BAX, BBLN, BCAR1, BCAR3, BCHE, BCL2L12, BCL2L14, BCL7B, BCL7C, BCORL1, BEND2, BEND7, BEST2, BET1L, BEX1, BEX2, BEX4, BHLHA15, BHLHE23, BICD2, BLOC1S4, BLTP3B, BMERB1, BMP2K, BMPR1A, BMPR2, BNIP1, BOP1, BPNT2, BRD10, BRD9, BRF1, BRINP3, BROX, BSPRY, BTBD10, BTBD3, BTBD6, BUB3, BUD13, BUD31, C11orf65, C14orf180, C15orf62, C17orf58, C17orf78, C19orf53, C1orf52, C1orf54, C22orf15, C22orf23, C22orf42, C2orf15, C3orf18, C3orf49, C3orf80, C5orf15, C5orf24, C8orf33, CA11, CA4, CAAP1, CAB39, CABYR, CACHD1, CACUL1, CALCOCO1, CALHM5, CALML6, CALR3, CAMK1D, CAMK2D, CAMK2N2, CAMKK2, CAPN1, CAPN6, CAPZA3, CARD19, CASC3, CASP1, CASP2, CASP6, CASTOR1, CATSPER2, CATSPERE, CAV1, CAVIN3, CBR1, CBX3, CBX7, CCDC102A, CCDC12, CCDC124, CCDC125, CCDC126, CCDC149, CCDC181, CCDC185, CCDC25, CCDC85B, CCDC86, CCDC87, CCDC88C, CCDC9, CCDC92, CCDC97, CCKAR, CCL13, CCL3, CCM2, CCN6, CCNB1, CCNI2, CCNJ, CCS, CD200, CD200R1, CD24, CD28, CD46, CD81, CD82, CD99, CDC14C, CDC34, CDC42EP3, CDC42EP5, CDC42SE2, CDCA5, CDH13, CDH6, CDH9, CDIN1, CDIPT, CDKL2, CDS1, CDT1, CEACAM19, CEBPG, CEMIP, CENPB, CENPH, CENPO, CENPP, CEP135, CEP170, CEP41, CERS4, CETN1, CFAP418, CFAP58, CFAP91, CFL2, CGAS, CGREF1, CHCHD10, CHD4, CHFR, CHLSN, CHM, CHMP1A, CHMP6, CHRAC1, CHRM4, CHRNA1, CHST14, CHST2, CHSY3, CHTF8, CIB2, CIDEB, CIMAP1B, CLCC1, CLCN3, CLCN7, CLDN1, CLEC10A, CLEC1A, CLEC4A, CLIC5, CLN6, CLN8, CLOCK, CLTA, CLTB, CLVS2, CMPK1, CMTM4, CNN2, CNOT1, CNOT12, CNOT4, CNOT9, CNPPD1, CNPY3, CNPY4, CNTROB, COASY, COG5, COL23A1, COPE, COX7B2, COXFA4L2, CPA3, CPLANE2, CPN2, CPOX, CPSF4, CRACR2A, CRCT1, CRIPTO3, CRLF3, CRTC2, CRYBA1, CRYL1, CSDC2, CSK, CSNK1D, CSNK2A2, CSTB, CSTF2T, CSTF3, CTBP1, CTCFL, CTDP1, CTDSP1, CTDSP2, CTNNA1, CTSE, CTSO, CTSZ, CTTN, CUEDC1, CWC25, CX3CR1, CXCL16, CXCL3, CXCL6, CXCR6, CXorf38, CYB5D2, CYGB, CYP20A1, CYP2B6, CYP3A4, CYP46A1, CYREN, CYTH2, DACH1, DAG1, DAND5, DAW1, DBNL, DCAF12, DCAF12L2, DCAF8, DCLRE1B, DCPS, DCUN1D1, DDA1, DDB1, DDHD1, DDIT3, DDX19B, DDX23, DDX24, DDX3X, DDX3Y, DDX41, DDX49, DDX55, DDX60L, DEAF1, DEDD2, DEF8, DENND11, DES, DET1, DGAT2, DGCR6L, DGKB, DHRS13, DHX30, DHX37, DHX40, DHX8, DIPK2B, DLG4, DMAC2L, DMTN, DNAH17, DNAH3, DNAJB1, DNAJB12, DNAJB2, DNAJB4, DNAJC17, DNAJC5, DNALI1, DNPEP, DNTTIP1, DOHH, DOK3, DOLK, DOLPP1, DONSON, DPP3, DPP6, DPP7, DPP9, DPPA5, DPY19L1, DRAP1, DRC1, DRC10, DRC2, DRD4, DTL, DUS2, DUS3L, DUSP18, DUSP7, DYNC2H1, DYNLL2, DYNLT4, DYNLT5, DYRK4, DZIP1L, E2F6, EBI3, EDC3, EEF1A2, EEFSEC, EFNB2, EGFL7, EHBP1L1, EHD1, EIF1AD, EIF1AX, EIF1AY, EIF2S3, EIF2S3B, EIF4E2, EIF4ENIF1, EIF4G2, EIF4H, EIF5A, ELK3, ELK4, ELL, ELMO1, ELOA, ELOB, ELOVL2, ELP1, EMCN, EML3, ENGASE, ENKD1, ENOPH1, ENPP6, ENSA, ENTPD6, ENTR1, EPB41, EPCAM, EPN1, EPS15, ERCC2, EREG, ERH, ESR2, ETFBKMT, ETNK2, EVC2, EVI5L, EXO1, EXOSC6, EXTL3, EYA4, EZR, FABP2, FAM110A, FAM110D, FAM114A2, FAM120A, FAM120AOS, FAM135B, FAM13B, FAM151A, FAM167A, FAM167B, FAM168B, FAM171A1, FAM20C, FAM234B, FAM32A, FAM3A, FAM43B, FAM50A, FAM53C, FAM76A, FAM89B, FAM91A1, FANCC, FAR2, FARSA, FASTK, FASTKD4, FBLL1, FBP1, FBXL12, FBXL19, FBXO11, FBXO30, FBXO45, FBXO6, FBXW11, FBXW5, FERMT1, FES, FGD4, FGF11, FGF6, FGFRL1, FGL2, FIZ1, FKBP7, FKBP8, FKBP9, FLAD1, FLII, FMO5, FNDC9, FOLR3, FOXO4, FPGS, FRAS1, FRMD4A, FRS2, FRYL, FZD3, FZD8, FZR1, GAA, GABPA, GADD45GIP1, GALK1, GALNS, GALNT5, GANAB, GATA4, GBF1, GBGT1, GCN1, GCNT7, GDA, GDAP2, GDF15, GDPGP1, GEM, GEMIN4, GET3, GFOD2, GFRA3, GGA3, GGTLC1, GHRL, GID8, GIMAP8, GIPC1, GIPR, GJC1, GK3, GLB1L, GLCE, GLDC, GLIPR1L1, GLMN, GLS2, GLT1D1, GLT8D1, GLTP, GLYATL2, GNA12, GNAL, GNB4, GNB5, GNG11, GNG5, GNGT2, GORASP1, GOSR1, GPAA1, GPANK1, GPAT3, GPAT4, GPATCH11, GPATCH3, GPM6B, GPR108, GPR160, GPR17, GPR171, GPR179, GPR183, GPR21, GPR22, GPR82, GPRC5C, GPS1, GRAMD2B, GRIPAP1, GRK1, GRK2, GRK6, GRN, GSC, GSK3A, GSTM1, GTF2A1, GTF2F1, GTF3C4, GTF3C5, GYPC, H2AC14, H2AC16, H2AC4, H2AC6, H2AX, H2BC26, H4C3, H4C4, H4C6, H6PD, HABP4, HACD2, HACD4, HAPSTR1, HARS1, HAUS1, HBE1, HBQ1, HCFC1R1, HCN1, HDAC6, HDGF, HDGFL2, HDGFL3, HDHD2, HDLBP, HEATR5B, HES4, HHAT, HIPK3, HJURP, HLA-DMA, HLX, HMBOX1, HMG20B, HMGA1, HMGB2, HMGB3, HMGN1, HMGN4, HMX1, HNRNPA2B1, HNRNPDL, HNRNPH1, HNRNPL, HNRNPLL, HOMER1, HOXA7, HPCAL1, HPCAL4, HPN, HRAS, HRH1, HS3ST5, HS6ST3, HSD11B1L, HSF2, HSPA12A, HSPBP1, HYLS1, ICE1, ICMT, IDI1, IDS, IDUA, IFI27, IFI27L2, IFITM5, IFNA13, IFNG, IFT20, IFT56, IGF2BP3, IGFBP3, IGFBP7, IKBKB, IKZF5, IL15, ILF3, ILKAP, INCENP, INPP5K, INTS11, INTS15, INTS5, INTS9, IPCEF1, IQCB1, IQSEC3, IRAK1, IRF1, IRF2BP1, IRF3, IRF9, IRX2, IRX3, IRX4, IST1, ITGA6, ITLN1, ITPKA, ITSN1, JADE2, JMJD8, KAT8, KATNA1, KATNBL1, KAZN, KCNIP1, KCNIP3, KCNJ6, KCNK2, KCNQ4, KCTD11, KCTD6, KCTD8, KDM1B, KDM5C, KDM5D, KDM6A, KEAP1, KHDRBS1, KHDRBS3, KIAA0930, KIAA1549, KIF1B, KIF6, KIFC3, KIRREL2, KIZ, KLC2, KLF16, KLHDC8A, KLHL10, KLHL11, KLHL12, KLHL20, KLHL28, KLHL3, KLHL35, KLHL9, KLK14, KNOP1, KRABD5, KRI1, KRT33B, KRTAP19-2, KSR1, KXD1, LALBA, LAMB3, LAMP1, LAMP5, LARP1, LDLRAD1, LDLRAP1, LEP, LETM1, LETM2, LGALS2, LGI2, LGR6, LHCGR, LHFPL4, LIG3, LMAN1L, LMBR1, LMBR1L, LMNB2, LOC107987020, LOXHD1, LRIG2, LRPAP1, LRRC14, LRRC23, LRRC25, LRRC66, LRRC8C, LRWD1, LSM11, LSM4, LTO1, LY6E, LYAR, LYPLA2, LYSMD1, LZTR1, MAF, MAF1, MAGOHB, MAN1C1, MAN2B1, MAP2K2, MAP2K6, MAP3K10, MAP3K11, MAP3K13, MAP3K14, MAP3K6, MAP7D3, MAPK7, MAPK8, MAPKAPK5, MARK4, MAVS, MAZ, MBD3, MBNL3, MBTD1, MC1R, MCM3AP, MCM9, MCOLN1, MCRIP1, MCRIP2, MCU, MDGA1, MED19, MED20, MED29, MEGF9, MESD, MESP1, METTL1, METTL15, METTL25, METTL26, METTL3, METTL4, METTL8, METTL9, MFAP3L, MFHAS1, MFSD1, MFSD12, MFSD8, MGAT3, MGAT4A, MGAT4C, MGST3, MICALL1, MIGA1, MIIP, MINK1, MINPP1, MLF2, MLLT1, MMP11, MOB2, MOGS, MON1A, MORC2, MORN1, MOSPD3, MPG, MPP7, MPPE1, MPST, MPV17, MPV17L2, MRGBP, MRI1, MRPL4, MRPL49, MRPL9, MRPS2, MS4A8, MSL1, MSL3, MSRB2, MSX2, MTA1, MTF1, MTMR12, MTRFR, MTSS1, MTX1, MUCL3, MVB12A, MVD, MVK, MXD3, MYCL, MYCT1, MYG1, MYLK4, MYO16, MYSM1, NAA30, NAB1, NAB2, NAGK, NAIP, NANOGP8, NANOS1, NAP1L1, NAPA, NAPEPLD, NAPRT, NCAM2, NCAPH2, NCK2, NCLN, NCOA3, NCOA5, NCOA7, NCOR1, NDEL1, NDN, NDRG1, NDST2, NDUFA13, NECAP2, NEK6, NEMP2, NENF, NEU1, NEXN, NFATC2IP, NFE2L1, NHEJ1, NID1, NKAP, NKX2-3, NLGN2, NLK, NLRP2, NME3, NME4, NMNAT2, NMRK1, NOG, NOL12, NOP53, NOS1, NOTCH1, NOVA1, NPB, NPBWR1, NPHP1, NPM3, NPTN, NPVF, NR0B1, NR1H2, NR2F6, NRGN, NRROS, NRTN, NSMF, NT5C, NT5C3B, NT5DC4, NTAN1, NTRK3, NUCB1, NUCLEOLIN, NUDT16, NUP155, NUP210L, NUP35, NUP93, NUPR1, NXNL1, OAT, ODAPH, ODC1, OGT, OLAH, ONECUT2, OPN1SW, OPN3, OR10J5, OR13C4, OR1L4, OR1N2, OR2Y1, OR3A2, OR4C3, OR4Q3, OR52B4, OR52D1, OR52I1, OR52L1, OR6Y1, OR7G2, OR8J3, ORAI1, ORC2, OSCP1, OTUD5, OTUD6B, OTULIN, OTULINL, OXLD1, P2RY1, P2RY8, P4HA1, PABIR2, PABPC4, PAK3, PALLD, PAMR1, PARP12, PATL2, PAX4, PAXBP1, PAXIP1, PAXX, PBDC1, PCBP4, PCDH12, PCDH15, PCDH9, PCDHA7, PCDHB13, PCDHB2, PCDHB9, PCNX3, PCSK2, PCSK6, PCYOX1L, PCYT1A, PCYT2, PDCD7, PDE3A, PDE9A, PDGFB, PDK3, PDPK1, PDRG1, PDSS1, PELI3, PELP1, PEMT, PEX11G, PEX16, PEX5, PFAS, PFKFB3, PFKL, PGAM5, PGAP3, PGAP6, PGBDF, PGCKA1, PGGT1B, PGS1, PHACTR2, PHEX, PHF10, PHF11, PHLDA2, PHLDB3, PIAS4, PIGO, PIGQ, PIGT, PIGX, PIP4K2A, PIP5K1A, PISD, PITPNB, PITPNM2, PITX2, PKD2L2, PKDREJ, PKIG, PKN1, PKN2, PKN3, PKNOX1, PLA2G15, PLA2G7, PLAAT1, PLAAT5, PLBD1, PLCD4, PLEKHM2, PLET1, PLLP, PLP1, PLXNB2, PMAIP1, PMP2, PMP22, PMS1, PNPLA6, POFUT1, POGLUT2, POLDIP3, POLE3, POLG, POLR1A, POLR1H, POLR3C, POLR3H, POLRMT, POMGNT2, POU3F3, PP2D1, PPARGC1A, PPFIA2, PPIC, PPIL2, PPP1CA, PPP1CB, PPP1R11, PPP1R12C, PPP1R17, PPP1R2, PPP1R37, PPP1R3C, PPP1R3F, PPP2R2D, PPP2R5B, PPP2R5E, PPP3CB, PPP4C, PPP4R2, PPP6R1, PPP6R2, PQBP1, PREB, PREP, PRG4, PRKAA1, PRKD2, PROCA1, PROX2, PRPF19, PRPF3, PRPF31, PRR3, PRRC1, PRRC2B, PRSS48, PRTFDC1, PSMB10, PSMC3IP, PSMG1, PSTPIP2, PTEN, PTGDR2, PTGES2, PTPRG, PUM1, PUSL1, PYGO2, PYM1, QPCTL, R3HCC1L, R3HDM4, RAB11B, RAB11FIP5, RAB3IL1, RABGEF1, RABL6, RAD23A, RAD51B, RADX, RAI1, RALB, RALBP1, RALGDS, RALY, RAMP3, RANBP3, RAP2C, RARA, RASA2, RASA3, RASSF3, RBCK1, RBM12B, RBM15, RBM15B, RBM19, RBM22, RBM25, RBM39, RBM8A, RBPJ, RCC1L, REEP4, REG1A, RELL1, RESP18, RETREG2, REXO1, REXO4, RFC3, RFT1, RFWD3, RFX4, RFXANK, RGS16, RGS17, RHOU, RIBC2, RIC8A, RILP, RILPL1, RIMS1, RIN1, RMC1, RMDN3, RMI1, RMND1, RND1, RNF121, RNF125, RNF138, RNF169, RNF187, RNF19B, RNF6, RNH1, RNPC3, RNPS1, ROBO4, ROM1, RP9, RPL27A, RPP25, RPS15, RPS19BP1, RPS21, RPS4Y1, RPS4Y2, RPS6KA4, RPS6KB2, RPUSD4, RRM2, RRP1, RRP7A, RS1, RSRC1, RTL6, RTL8A, RTL8B, RTN3, RUFY1, S100A2, SAMD1, SAMTOR, SARAF, SARM1, SAV1, SAYSD1, SCAMP1, SCAND1, SCARF1, SCD5, SCN3A, SCN9A, SCPEP1, SDE2, SEC61A2, SECTM1, SEL1L2, SELENOH, SEMA3C, SEMA4G, SEPTIN1, SERGEF, SERINC1, SERINC3, SERINC4, SERPINC1, SESN2, SESTD1, SETD1B, SF3A2, SF3B1, SF3B4, SFPQ, SFT2D2, SGK1, SGSM3, SGTA, SH2B1, SH3BP2, SH3BP4, SH3GL1, SH3GLB2, SHARPIN, SHE, SHFL, SHISA6, SHLD1, SHOX, SIRAL2, SIRT2, SKOR1, SLBP, SLC11A2, SLC12A2, SLC15A2, SLC15A4, SLC16A10, SLC16A14, SLC1A3, SLC20A2, SLC22A2, SLC22A23, SLC25A1, SLC25A21, SLC25A5, SLC27A4, SLC27A5, SLC27A6, SLC2A1, SLC2A10, SLC30A5, SLC35A3, SLC35E1, SLC35E4, SLC35G1, SLC35H1, SLC38A10, SLC43A2, SLC44A2, SLC45A2, SLC4A2, SLC51A, SLC60A1, SLC60A2, SLC66A2, SLC66A3, SLC8B1, SLFN5, SMAD2, SMARCB1, SMCO3, SMCP, SMIM3, SMNDC1, SMPD2, SNAPC2, SNAPC4, SNCG, SNX1, SNX10, SNX11, SNX19, SNX21, SNX24, SNX27, SNX4, SNX8, SOCS5, SOS1, SOX18, SOX30, SOX5, SP1, SP100, SP110, SPA17, SPACA9, SPAG1, SPARCL1, SPATA1, SPATC1L, SPATS2, SPDYE3, SPIDR, SPIN2A, SPINDOC, SPINK5, SPOP, SPOUT1, SPRR3, SPRYD3, SPTA1, SPTY2D1, SRD5A1, SRRT, SRSF1, SRSF4, SRSF6, SRSF8, SSRP1, ST14, ST3GAL2, ST3GAL3, ST3GAL4, ST6GALNAC2, ST6GALNAC6, ST8SIA4, ST8SIA6, STAC2, STAM2, STAMBP, STEAP2, STK11, STK16, STK17A, STK25, STK32C, STK40, STRADA, STRN4, STUB1, STX4, STX5, STXBP1, STYXL1, SULF2, SUMO3, SUPT7L, SURF2, SURF6, SVIP, SWI5, SYCP2L, SYDE1, SYDE2, SYNCRIP, SYNDIG1, SYNJ2, SYNM, SYPL2, SYT4, SYVN1, TACR1, TADA2A, TAF10, TAF11, TAF1A, TAF4, TAF5, TAF6L, TAL2, TAOK3, TAPBPL, TARBP2, TAS2R20, TAS2R38, TBC1D21, TBC1D24, TBC1D9B, TBKBP1, TBL2, TBL3, TBX2, TBX20, TCAIM, TCEA1, TCEA3, TCEAL3, TCF20, TCF3, TCIM, TCP10L, TDP1, TDP2, TDRD10, TDRP, TEDDM1, TEKT1, TENM2, TEX14, TEX38, TFAP4, TFRC, TGFBI, THAP5, THEM4, THOC1, THOP1, THYN1, TIA1, TIGD7, TIMP3, TIPE1, TLCD2, TLE3, TM4SF18, TM4SF4, TM6SF1, TM9SF4, TMC5, TMCO2, TMED1, TMED3, TMED6, TMED8, TMEFF2, TMEM106A, TMEM109, TMEM115, TMEM120B, TMEM121, TMEM132A, TMEM132D, TMEM140, TMEM14A, TMEM160, TMEM179B, TMEM18, TMEM219, TMEM234, TMEM263, TMEM41B, TMEM54, TMEM60, TMEM67, TMEM74, TMEM81, TMEM88, TMSB4Y, TMT1A, TMTC4, TMUB1, TNFAIP2, TNFRSF10D, TNFRSF11A, TNFRSF19, TNFRSF1B, TNFRSF21, TNFSF10, TNIP3, TNNC2, TOMM20L, TOMM40, TOR2A, TOR3A, TOX4, TP53BP1, TP53I3, TPGS1, TPP2, TPT1, TRABD, TRAF1, TRAF3, TRAF6, TRAM1L1, TRAPPC1, TRAT1, TRIM28, TRIM55, TRIM62, TRIM63, TRIOBP, TRIP10, TRIP4, TRIR, TRMT2A, TRNP1, TRNT1, TSEN34, TSKU, TSLIG3C, TSNARE1, TSPAN14, TSPAN17, TSPAN18, TSPAN6, TSPO, TSR3, TSSC4, TTC9B, TTC9C, TTLL2, TTN, TTR, TUBA1A, TUBA4A, TUBAL3, TUSC1, TUSC2, TWIST2, TXLNG, TXNRD2, TYRO3, TYW1B, U2AF2, UBALD2, UBC, UBE2G2, UBE2Q1, UBFD1, UBIAD1, UBP1, UBTFL1, UBXN1, UBXN11, UBXN2A, UBXN6, UCK1, UCMA, ULBP2, ULK3, UNC93B1, UPF3A, USF1, USF2, USP20, USP27X, USP28, USP51, USP9Y, UST, UTY, UXS1, VARS2, VASN, VAT1, VCL, VCPIP1, VEGFA, VIPR2, VLDLR, VMA21, VN1R3, VPS35, VPS72, VRK3, VWA5A, VXN, WDR11, WDR13, WDR19, WDR26, WDR41, WDR55, WDR64, WDR70, WDR77, WFS1, WHAMM, WHR1, WIPI2, WNK1, WNT6, WNT7B, WRAP73, WSB1, WWC3, XCL1, XIAP, XKRX, XPC, YDJC, YIPF2, YIPF3, YJU2B, YPEL3, YTHDC2, YY1, ZBED4, ZBED5, ZBTB17, ZBTB33, ZBTB35, ZBTB43, ZBTB48, ZBTB7A, ZBTB7B, ZC3H12A, ZCCHC2, ZCCHC24, ZCCHC8, ZDBF2, ZDHHC23, ZFAND2A, ZFAND2B, ZFP69B, ZFP82, ZFPL1, ZFX, ZFY, ZKSCAN4, ZMYM1, ZMYM5, ZNF100, ZNF132, ZNF2, ZNF202, ZNF232, ZNF236, ZNF239, ZNF268, ZNF275, ZNF276, ZNF280D, ZNF282, ZNF285, ZNF316, ZNF317, ZNF335, ZNF343, ZNF346, ZNF354A, ZNF354B, ZNF358, ZNF385A, ZNF395, ZNF398, ZNF408, ZNF410, ZNF419, ZNF425, ZNF436, ZNF444, ZNF473, ZNF491, ZNF517, ZNF526, ZNF551, ZNF552, ZNF585B, ZNF586, ZNF607, ZNF609, ZNF623, ZNF626, ZNF655, ZNF668, ZNF674, ZNF677, ZNF687, ZNF688, ZNF689, ZNF697, ZNF71, ZNF730, ZNF764, ZNF773, ZNF778, ZNF787, ZNF792, ZNF793, ZNF800, ZNF829, ZNF835, ZNF85, ZNF852, ZNF99, ZNHIT2, ZP1, ZRANB1, ZRSR2, ZSCAN2, ZZZ3

Column: Table_1.xls-darkgreen_module-Table_A_1_Genes_in_darkgreen_module
Caption: 2,041 (orange). The information about the genes in the three modules is listed in **Supplementary Table A1**  Click here for additional data file
Genes (70): ADGRG3, AHSP, AQP9, ARB2A, ARG1, BCL2A1, BPI, CD177, CEACAM8, CHGB, CLEC4D, CR1, CSF3R, CST7, CXCR1, CXCR2, CYTIP, DEFA4, DNAI3, DROSHA, DZANK1, ELANE, ELMOD1, FCN1, FPR2, FREM3, GYPA, HACD1, HAVCR2, HEMGN, HSPA6, IL18RAP, IL1R2, IL1RN, IL2RG, IL5RA, ITGAX, LCN2, LILRB2, LRG1, MCEMP1, MEFV, MGAM, MMP9, MNDA, MS4A3, MXD1, MYO1F, MYO1G, NFE2, PADI2, PF4, PI3, PLAC8, POMC, PPBP, PROK2, RAC2, RIPOR2, ROPN1L, S100A12, SELL, SIRPB1, SLC4A1, SMPD4, TCN1, TNFSF13B, VAV1, VNN1, VNN2

Column: Table_4.xls-hub_genes-Table_A_4_The_top_10_genes
Caption: LRG1, LCN2, PTX3, ELANE, TCN1, FPR2, CLEC4D, MCEMP1, CEACAM8, and CD177 (Figure 3E and **Supplementary Table A4**)  Click here for additional data file
Genes (63): AATF, ADAMTS9, ADGRG3, AHSP, ANGPT2, AQP9, ARG1, ARL8A, BPI, CD177, CEACAM8, CHGB, CLEC4D, CSF3R, CSNK1D, CXCR1, DCUN1D2, DEFA4, DROSHA, ELANE, FBXO40, FPR2, HIF1A, IL1R2, IL2RG, ITGAX, LCN2, LILRB2, LRG1, MCEMP1, MGAM, MMP9, MNDA, MS4A3, NAMPT, NUCB1, PF4, PLAC8, PNP, PPBP, PPP1CB, PPP1R3A, PPP3CB, PROK2, PTX3, RAC2, RALB, RNF19B, RPS8, S100A12, SELL, SERPINB1, SHC1, SLC4A1, STAT3, TCN1, THBS1, TIMP1, TMEM179B, TNFRSF1A, UGCG, VNN1, VNN2

Column: Table_6.xls-DEGs-Table_A_6_DEGs_between_SC_and_control
Caption: Supplementary Table A5. We found 467 DEGs between the SC group and the control (**Supplementary Table A6**)  Click here for additional data file
Genes (426): AAGAB, ABCC5, ABCD2, ACACB, ACBD5, ACKR1, ACSL1, ACTN1, ADAM19, ADAM23, ADAMTS4, ADAMTS9, ADIPOQ, AGL, AIF1L, AKAP1, ALPL, ANGPT2, ANGPTL4, ANKRD2, ANXA3, APOO, AQP1, AQP4, AQP9, ARRDC3, ASB11, ASB14, ASB15, ASB2, ASB8, ASCC2, ATP13A3, ATP1A2, ATP2B4, ATP5MC1, B3GALT2, B4GALT5, BCL3, BCL6, BEX1, BHLHE40, BLM, BMP5, BTG1, BTG2, C10orf71, C1QTNF1, C3orf52, CA14, CACNB2, CASP4, CAVIN4, CCDC141, CCL11, CCL2, CD36, CD44, CDCA7L, CDK2, CEBPD, CEMIP2, CFB, CHI3L1, CHN2, CHRM2, CISH, CLIC6, CMIP, COL4A1, COLQ, COQ10A, COQ3, COQ5, CORIN, CP, CPM, CRIM1, CSF3R, CSRP2, CST7, CYB5D1, CYP1B1, CYP4B1, DCUN1D2, DDX21, DEPP1, DGKD, DHRS7C, DIAPH1, DLK1, DNAJC12, EBP, EDIL3, EFEMP1, ELL2, ENO1, EOGT, ERO1A, ETFDH, ETS2, ETV6, EYA1, F13A1, FABP4, FAM180A, FASTKD1, FBXO40, FCN3, FGF12, FIGN, FITM2, FLOT2, FNBP1L, FNDC3A, FNDC5, FOSL2, FSD2, FSTL3, G0S2, GAB2, GABARAPL1, GADD45B, GCA, GCSAM, GJA1, GJC1, GMPR, GPAM, GPR22, GPR34, GRAMD1A, GRAMD1B, GRAMD4, GUCA1C, GUCY1A1, H1-4, HAMP, HBB, HBD, HECW2, HES1, HEY2, HIF3A, HIGD1B, HILPDA, HIVEP2, HLF, HRH2, HSD11B1, HVCN1, ICAM1, IER3, IFI16, IFIT1, IFITM1, IGF1, IL1R1, IL1R2, IL1RAP, IL33R, IL4R, INSYN1, IP6K3, IRF6, ISOC1, ITGA3, ITGA5, JPH1, JUNB, KCNIP2, KCNJ2, KCNK1, KLHL31, KLHL38, KLHL7, KLHL8, LCN2, LDHA, LDLR, LMOD3, LONRF1, LRRC10, LRRC39, LRRC8D, LRRN3, LSAMP, LSMEM2, LXN, LYRM7, LYVE1, MAMDC2, MAP1B, MBNL3, MCAM, MEIS1, MFAP5, MID1, MID1IP1, MIDN, MLF1, MLLT11, MMP8, MPEG1, MPPED2, MPZL2, MRC1, MRPL16, MRPS25, MRPS33, MS4A4A, MS4A6A, MT1A, MT1F, MT1M, MT1X, MT2A, MTHFD1L, MTSS1, MVP, MYC, MYL7, NALF2, NAMPT, NAV1, NCEH1, NDUFA8, NDUFAB1, NDUFB3, NDUFB5, NEB, NHLRC2, NNMT, NOD1, NOLC1, NOX4, NPC1, NPPA, NPPB, NR4A3, NRBF2, NREP, NRIP1, NT5C1A, NUDT7, NUPR1, OR51E1, OSMR, P2RY14, PACS1, PAIP2B, PAPPA, PDE7A, PDHB, PDK4, PDP1, PDZRN3, PELI1, PFKM, PGAM2, PHLDA1, PI15, PIK3R1, PLA2G2A, PLAUR, PLCXD3, PLIN2, PLOD2, PLSCR1, PM20D2, PNO1, PNP, PNRC1, POR, PPBP, PPDPF, PPIP5K2, PPM1K, PPP1R1C, PPP1R3A, PPP2R3A, PPRC1, PRELID1, PRICKLE1, PROX1, PTDSS1, PTGIS, PTPN3, PTPRE, PTX3, PUM3, PXMP2, PYGL, PYGM, RAB15, RAB3A, RALB, RARB, RARRES1, RASSF4, RASSF5, RDH10, RFTN2, RIPK2, RIPOR2, RNASE6, RNF122, RNF19B, RPGR, RPL22L1, RPP14, RRAD, RTN4, RWDD2B, S100A11, S100A12, S100A8, S100A9, SACS, SAT1, SCD, SCN7A, SELENOM, SELL, SEMA4B, SEMA6D, SEPTIN10, SERPINA1, SERPINA3, SERPINB1, SERPINE1, SERPINE2, SERPINH1, SFRP1, SGPP2, SH3RF1, SHC1, SIK2, SIRAL1, SLC11A1, SLC25A20, SLC25A26, SLC25A30, SLC25A40, SLC26A2, SLC2A12, SLC2A13, SLC2A3, SLC39A14, SLC50A1, SLC5A1, SLC6A6, SLC7A2, SLC7A5, SLCO2A1, SLCO5A1, SLN, SMAD3, SMC2, SMCO1, SMIM5, SMYD1, SOCS3, SP110, SPATS2L, SPHKAP, SPRY1, SRXN1, SSBP3, SSR3, STAT3, STC1, STRIP2, SYNE1, SYNPO2L, TBX5, TC2N, TCEAL9, TENT5C, TFPI2, TGIF1, TGM2, THBS1, THBS2, TIMM21, TIMMDC1, TIMP1, TIMP4, TMEM116, TMEM165, TMEM176A, TMEM182, TMEM88, TNFAIP1, TNFRSF11B, TNFRSF1A, TOB1, TOMM34, TP53, TPCN1, TRIM8, TSPAN12, TTYH2, TUBA3E, TUBA8, TXLNB, UCHL1, UGCG, UGDH, UQCRH, USP2, USP54, UTP4, VCAN, VDAC3, VIT, VSNL1, XIRP1, YBX3, ZDHHC2, ZDHHC9, ZFP36, ZNF385D, ZNF682, ZNF814, ZPR1

Column: Table_2.xls-blue_module-Table_A_2_Genes_from_the_bule_module_average_MCODE_score_14_23
Caption: 14.23, and 53 genes from the dark green module (average MCODE score = 41.16) (**Supplementary Table A2**)  Click here for additional data file
Genes (35): ADAMTS9, ANGPT2, ATP1A1, B4GALT5, C10orf71, C1QTNF1, CD55, CEMIP2, DCUN1D2, DDX21, ETS2, FBXO40, FSD2, GRAMD1A, GRAMD4, HIF1A, HLF, HM13, IFITM2, IL33R, KLHL8, MAPKAPK2, MBD4, MVP, NAMPT, PLIN2, PNP, POR, PPP1R3A, PTX3, RNF10, RRAD, SHC1, SLC39A14, UGCG

Column: Table_2.xls-darkgreen_module-Table_A_2_Genes_from_the_darkgreen_module_average_MCODE_score_41_46
Caption: 14.23, and 53 genes from the dark green module (average MCODE score = 41.16) (**Supplementary Table A2**)  Click here for additional data file
Genes (52): ADGRG3, AHSP, AQP9, ARG1, BCL2A1, BPI, CD177, CEACAM8, CHGB, CLEC4D, CR1, CSF3R, CST7, CXCR1, CYTIP, DEFA4, DROSHA, ELANE, ELMOD1, FPR2, HACD1, HEMGN, HSPA6, IL18RAP, IL1R2, IL2RG, ITGAX, LCN2, LILRB2, LRG1, MCEMP1, MGAM, MMP9, MNDA, MS4A3, MXD1, MYO1F, MYO1G, NFE2, PF4, PLAC8, PPBP, PROK2, RAC2, RIPOR2, S100A12, SELL, SIRPB1, SLC4A1, TCN1, VNN1, VNN2

Column: Table_2.xls-orange_module-Table_A_2_Genes_from_the_orange_module_average_MCODE_score_33_98
Caption: 14.23, and 53 genes from the dark green module (average MCODE score = 41.16) (**Supplementary Table A2**)  Click here for additional data file
Genes (32): AATF, AP3D1, ARL6IP5, ARL8A, BASP1, CSNK1D, HDGF, HDHD2, KXD1, MAP3K11, METTL25, MGST3, MSL1, NUCB1, OTUD5, PPIC, PPP1CB, PPP3CB, PPP4C, PRPF19, RALB, RARA, RNF19B, RTL8B, SH3GL1, SH3GLB2, TAF10, TCAIM, TMEM179B, TRIM28, UBALD2, YIPF2
